Paper: PMC11962125
Gene lists read by software from the paper's tables and supplementary files (Rummagene). Names were converted to human gene symbols, whatever the organism studied; row order is not kept.

Column: 44318_2025_381_MOESM1_ESM.xlsx-Table_EV1-Table_EV1_qPCR_primer_used_in_this_study
Genes (9): ACTB, ATF3, B2M, DDIT3, EIF2B1, EIF2B2, EIF2B3, EIF2B4, PPP1R15A

Column: 44318_2025_381_MOESM3_ESM.pdf-2-Ctrl
Genes (5): EIF2B1, EIF2B2, EIF2B3, EIF2B4, EIF2B5
